Paper: PMC5919577
Source: Rummagene, which extracts columns of genes from supplementary tables. Genes are given as human symbols even where the study used another organism, and not in the table's order.

Column: pone.0196434.s001.xlsx-Fixation_group-Gene
Caption: -t 0.5. The complete list of SNVs for all patient groups, is included in **S1 Table**  Complete mutation list.Mutations used for all analyses are listed for all three patient groups.(XLSX)  Click here for additional data file
Genes (33): IDH1, GNA11, ERBB2, RET, JAK1, GNAS, STK11, BRAF, CTNNB1, MAP2K1, CDKN2A, KRAS, EGFR, EZH2, PTEN, ALK, GNAQ, AKT1, ESR1, PDGFRA, RAB31, MET, NRAS, IDH2, AR, HRAS, KIT, PALLD, FGFR1, MAP2K2, PIK3CA, SPOCK1, FGFR2

Column: pone.0196434.s001.xlsx-Baseline_group-Gene; pone.0196434.s001.xlsx-Block_Age_group-Gene
Genes (35): PTEN, KIT, ESR1, STK11, IDH1, ALK, RAB31, GNAS, PALLD, ERBB2, FGFR1, JAK1, PIK3CA, GNAQ, MAP2K1, MET, CTNNB1, BRAF, FGFR2, CDKN2A, FZD3, NRAS, HRAS, AR, EGFR, SPOCK1, KRAS, GNA11, MAP2K2, UBAC2, IDH2, AKT1, EZH2, PDGFRA, RET
